Paper: PMC6848793
Source: Rummagene, which extracts columns of genes from supplementary tables. Genes are given as human symbols even where the study used another organism, and not in the table's order.

Column: v1.xml-Table_1-Gene
Genes (28): ADAM2, ATF3, ATF4, B2M, CAT, CCL20, CEBPB, CHAC1, CSF2, CXCL3, DDIT3, DDIT4, EIF2AK3, FOSL1, FOSL2, GADD45A, GAPDH, HSPA6, ICAM1, IL6, JDP2, JUN, KLF4, LIF, NFKB1, NFKBIA, NQO1, VEGFA

Column: v1.xml-Table_5-Gen_ID; v1.xml-Table_5-Gene_Symbol
Genes (53): ADM2, ANGPTL4, ATF3, ATF4, BHLHA15, BIRC3, C17orf107, C2CD4B, CCL20, CEBPB, CHAC1, CXCL2, CXCL3, CXCL8, DDIT3, DDIT4, DNAJB9, DUSP1, DUSP8, ERRFI1, FBXO32, FILIP1L, GADD45A, GEM, GRAMD1B, HBEGF, HERPUD1, HLX, HOXB9, HSPA1A, HSPA6, IL1A, JDP2, JUNB, KLF4, LURAP1L, NFIL3, NR4A1, NUAK2, PMAIP1, PMCH, PPP1R15A, PTGS2, RBKS, SESN2, SH2D6, SLC7A5, STC2, TCIM, TNFSF18, TRIB3, TSLP, VEGFA

Column: v1.xml-Table_6-Gen_ID
Genes (25): ARRDC4, AXIN2, BATF2, CBX8, DGAT2, E2F8, FAM110D, FAM124B, FAM217B, GIMAP1, GIMAP6, GIMAP7, GIMAP8, HOXA1, IRF1, MYLIP, NDP, PLAG1, PROB1, SIX2, SKIDA1, TMEM100, TXK, ZNF443, ZNF792

Column: v1.xml-Table_6-Gene_Symbol
Genes (26): ARRDC4, AXIN2, BATF2, CBX8, DGAT2, E2F8, FAM110D, FAM124B, FAM217B, GIMAP1, GIMAP6, GIMAP7, GIMAP8, HOXA1, IRF1, MYLIP, NDP, PLAG1, PROB1, SIX2, SKIDA1, TMEM100, TXK, TXNIP, ZNF443, ZNF792
